Paper: PMC10809977
Source: Rummagene, which extracts columns of genes from supplementary tables. Genes are given as human symbols even where the study used another organism, and not in the table's order.

Column: peerj-12-16740-s002.docx-0-Primer
Genes (5): ABCA1 FAS GAPDH SCD SREBF1
